Source: Rummagene, which extracts columns of genes from supplementary tables. Genes are given as human symbols even where the study used another organism, and not in the table's order.

Genes (1438): AAGAB, AAMP, AARS2, AASDH, AASS, AATF, ABCD3, ACBD7, ACD, ACER3, ACP1, ACYP1, ADAMTS15, ADAT1, ADISSP, AFDN, AFG3L2, AGFG2, AGO1, AHCTF1, AKR7A2, ALDH7A1, ALG6, AMZ2, ANAPC11, ANAPC4, ANGEL2, ANKFY1, ANKRD16, ANKRD26, ANKRD27, ANKRD39, ANKRD49, ANLN, AP1M1, AP1S2, AP2A1, AP2A2, AP3B2, AP3M2, AP4S1, API5, APLP1, APLP2, APMAP, AQR, AR, ARB2A, ARHGAP11A, ARHGAP19, ARHGAP22, ARHGAP33, ARHGEF26, ARIH1, ARL10, ARL2, ARL6IP1, ARL6IP6, ARMC1, ARMCX2, ARMCX5-GPRASP2, ARRB2, ARRDC3, ASF1B, ASMTL, ASPM, ASRGL1, ATAD2, ATAD3B, ATAD5, ATF4, ATG4C, ATP11A, ATP1B2, ATP5MC2, ATP5MC3, AUNIP, AURKA, AURKB, AXL, B3GNT5, BARD1, BAZ1B, BBS7, BCL2L12, BCS1L, BEX1, BEX4, BEX5, BIRC5, BLM, BLMH, BMERB1, BNC2, BRCA1, BRCA2, BRD2, BRD4, BRD8, BRD9, BRI3BP, BRICD5, BRIP1, BTG3, BUB1, BUB1B, BUB3, C14orf93, C15orf40, C18orf54, C19orf25, C1orf35, C21orf58, C4orf46, C8orf76, C8orf88, CAD, CADM1, CALM3, CAMK1, CAMK2N2, CAMLG, CAMSAP1, CANT1, CAPN2, CARD10, CARHSP1, CASC3, CASP2, CASP8AP2, CBFB, CBR4, CBX1, CBX2, CBX5, CBY1, CCDC138, CCDC14, CCDC150, CCDC152, CCDC167, CCDC18, CCDC34, CCDC77, CCNA2, CCNB1, CCNB2, CCND3, CCNE1, CCNE2, CCNF, CCNG1, CCNI, CCNQ, CCP110, CCT3, CCT6A, CD2BP2, CD320, CD44, CD59, CD63, CD82, CDAN1, CDC20, CDC25A, CDC25C, CDC42EP4, CDC45, CDC5L, CDC6, CDC7, CDCA2, CDCA3, CDCA4, CDCA5, CDCA7, CDCA7L, CDCA8, CDK1, CDK10, CDK2, CDKN3, CDT1, CEBPZ, CENATAC, CEND1, CENPE, CENPF, CENPH, CENPI, CENPK, CENPM, CENPN, CENPO, CENPQ, CENPU, CENPX, CEP128, CEP15, CEP152, CEP164, CEP19, CEP192, CEP20, CEP250, CEP290, CEP295, CEP41, CEP55, CEP57, CEP57L1, CEP68, CEP78, CEP85, CERS6, CETN3, CFAP68, CFDP1, CFL1, CHAF1A, CHAF1B, CHAMP1, CHEK1, CHERP, CHKA, CHMP1A, CHP1, CHRNA10, CHRNA5, CHTF18, CHTOP, CIP2A, CIT, CKAP2, CKAP2L, CKAP5, CKLF, CKS1B, CKS2, CLCN3, CLIP2, CLK2, CLN5, CLNS1A, CLPB, CLSPN, CMAS, CMSS1, CNFN, CNNM3, CNNM4, CNOT1, CNTLN, CNTRL, COASY, COG4, COMMD4, COPS9, COX19, COX6A1, COX7C, CPA4, CPAP, CPD, CPNE3, CPS1, CPSF3, CPSF6, CPSF7, CRAT, CREBZF, CRNKL1, CROCC, CRYZL1, CS, CSE1L, CSKMT, CSNK2A3, CSPP1, CSTF1, CSTF2T, CTCF, CTNNAL1, CTNNBIP1, CTNNBL1, CTPS1, CTSV, CWF19L2, CXXC1, CYFIP2, DACT3, DAG1, DARS1, DARS2, DBR1, DCAF13, DCAF16, DCAF7, DCBLD2, DCTN2, DCTN3, DCTPP1, DCXR, DDB2, DDIAS, DDX20, DDX23, DDX39A, DDX46, DDX49, DDX50, DELE1, DENR, DEPDC1, DEPDC1B, DEPDC5, DGCR8, DGKQ, DGUOK, DHFR, DHODH, DHX15, DHX34, DHX40, DHX57, DHX9, DIAPH3, DIP2A, DIRAS3, DLGAP5, DLX3, DMAC2, DMAP1, DNA2, DNAJB1, DNAJC11, DNAJC9, DNMT1, DONSON, DOP1B, DPF1, DPH5, DPM2, DPYSL3, DPYSL4, DRAP1, DSCC1, DSN1, DTL, DTX3, DTYMK, DUSP6, DUT, DYNLL2, DZIP1, DZIP3, E2F1, E2F2, ECT2, EDC3, EDRF1, EEF1AKMT1, EEF1D, EFNB2, EGR1, EHD1, EID1, EIF2B2, EIF4A3, ELAC1, ELAC2, ELK3, ELOF1, ELOVL4, ELP6, EMC6, EME1, EMG1, EMSY, ENSA, ENTPD5, ENY2, EP400, EPB41L5, EPM2AIP1, EPOP, ERCC6L, ERCC6L2, ERMARD, ERP29, ESCO2, ESS2, ETFDH, ETV5, EWSR1, EXO1, EXOSC10, EXOSC2, EXOSC8, EZH2, FAHD2A, FAM111A, FAM111B, FAM133B, FAM149B1, FAM151B, FAM161A, FAM162A, FAM193A, FAM222A, FAM234A, FAM89B, FANCA, FANCB, FANCD2, FANCG, FANCI, FANCL, FANCM, FARP2, FARSB, FBF1, FBL, FBXL18, FBXO21, FBXO22, FBXO31, FBXO45, FBXO5, FCF1, FEN1, FGFR1, FGFR4, FH, FIBP, FIGNL1, FIRRM, FKBP4, FLAD1, FN3KRP, FNBP1, FOCAD, FOXM1, FOXO3, FOXO3B, FOXRED2, FRG1, FSD1, FUBP1, FUS, FZD3, G2E3, G3BP1, GABBR1, GAK, GAS2L3, GBA2, GDAP1, GDF11, GDPD3, GEMIN4, GEMIN5, GEN1, GET1, GFOD2, GFPT2, GGCT, GGH, GINS1, GINS2, GINS3, GINS4, GLCE, GLE1, GLO1, GLRX5, GMNN, GMPS, GNAI3, GNG4, GNPAT, GOLM1, GOT2, GPALPP1, GPAM, GPAT4, GPATCH11, GPATCH2L, GPHN, GPM6B, GPN3, GPR3, GPRIN1, GPS2, GRK6, GSTP1, GTF3C4, GTF3C5, GTPBP3, GTSE1, GUSB, GXYLT1, H2AC11, H2AZ1, H2AZ2, H2BC5, H3-3B, HACD3, HACL1, HAT1, HAUS3, HAUS5, HAUS6, HAUS7, HAUS8, HCFC1R1, HDAC1, HDAC3, HDHD2, HEATR1, HELLS, HEYL, HHEX, HIC2, HIF1AN, HIP1, HIRIP3, HJURP, HLTF, HMG20B, HMGA1, HMGB1, HMGB2, HMGN1, HMGXB4, HMMR, HMOX2, HNRNPA1, HNRNPA2B1, HNRNPA3, HNRNPC, HNRNPH1, HNRNPL, HNRNPM, HPCAL1, HPRT1, HPS3, HSP90AA1, HSP90AB1, HSPA12A, HSPA4L, HSPD1, ICE1, ICE2, ID4, IDH3B, IER5, IFRD2, IFT172, IFT46, IFT56, IFT88, IGHMBP2, IL17RD, ILF2, ILF3, ILKAP, IMMT, IMPDH2, INA, INCENP, ING1, ING5, INKA2, INPP4A, INTS13, INTS7, INTS8, IP6K2, IPO7, IPO9, IQGAP3, IRF3, ISCA2, ITFG2, ITGB3BP, JPT2, KAT14, KAT6A, KAT7, KAT8, KBTBD8, KCNC1, KDM2B, KHDRBS3, KIAA0586, KIAA1958, KIF11, KIF14, KIF15, KIF18A, KIF18B, KIF20B, KIF22, KIF23, KIF2C, KIF3A, KIF4A, KIF5C, KLHDC4, KLHL8, KMT5C, KNL1, KNOP1, KNSTRN, KPNA2, KPNB1, KRABD4, KXD1, L3MBTL2, LAGE3, LARS2, LAS1L, LASP1NB, LBR, LDHB, LEF1, LETMD1, LGALS1, LIAS, LIG1, LIN54, LIN7C, LMNB2, LONP2, LOXL2, LPCAT1, LRPAP1, LRPPRC, LRR1, LRRC20, LRRC69, LRRCC1, LSG1, LSM2, LSM3, LSM5, LSM8, LTA4H, LUC7L, LUC7L3, LYPLAL1, LYRM7, LYRM9, MACROH2A1, MAD2L1, MAD2L2, MAN1A1, MAP10, MAP2K3, MAP3K14, MAPK8IP1, MAPRE2, MAPT, MARCKSL1, MARK3, MBD4, MCL1, MCM10, MCM2, MCM3, MCM4, MCM5, MCM6, MCM7, MCM8, MDC1, MEA1, MED1, MED24, MED26, MED31, MELK, MEN1, MERTK, MESD, METAP1, METTL14, METTL16, MFAP1, MFSD2B, MGME1, MICU2, MIDN, MIEF1, MINPP1, MIS18A, MIS18BP1, MKI67, MMS22L, MNS1, MPHOSPH9, MPP1, MPP2, MRE11, MRNIP, MRPL11, MRPL22, MRPL24, MRPL27, MRPL30, MRPL42, MRPL45, MRPL51, MRPS10, MRPS2, MRPS21, MRPS22, MRPS26, MRPS27, MRPS33, MRTO4, MSH2, MSH3, MSH5, MSH6, MT-ND6, MT1A, MT1E, MT1F, MT1G, MT2A, MTCH1, MTERF3, MTF2, MTFP1, MTHFD1, MTHFSD, MTM1, MTRES1, MXD3, MYBL1, MYBL2, MYCBP, MYH10, MYLIP, NAA38, NABP2, NAE1, NARF, NASP, NAV2, NAXE, NBPF1, NCAPD2, NCAPD3, NCAPG, NCAPG2, NCAPH, NCBP2, NCKIPSD, NDC1, NDC80, NDE1, NDUFA2, NDUFA6, NDUFB8, NECTIN1, NEDD1, NEIL3, NEK2, NEK4, NEK9, NELFB, NENF, NET1, NETO2, NGDN, NHEJ1, NHERF1, NHP2, NIF3L1, NIPSNAP2, NKRF, NLGN2, NMD3, NMT2, NOB1, NOL11, NONO, NOP58, NOPCHAP1, NOSIP, NPAT, NPM1, NPRL2, NPTX2, NR2C2AP, NRDE2, NRGN, NRIP3, NRM, NSD2, NSL1, NSMCE4A, NSUN6, NT5DC2, NUBP2, NUCKS1, NUCLEOLIN, NUDC, NUDCD3, NUDT1, NUDT10, NUDT11, NUDT12, NUDT21, NUF2, NUP107, NUP133, NUP155, NUP188, NUP205, NUP214, NUP50, NUP62, NXF1, NXN, OBI1, ODC1, ODF2, OGA, OGFOD3, OIP5, OLA1, ORAI1, ORC3, ORC6, OSBPL6, OTUD3, OTULIN, PA2G4, PABIR1, PABIR2, PABIR3, PABPC1L, PAG1, PAICS, PAK1, PAQR3, PAQR8, PARN, PARP2, PARPBP, PASK, PAXBP1, PAXIP1, PBK, PCBP3, PCF11, PCLAF, PCNA, PCNP, PCNT, PDCD7, PDK3, PDRG1, PDS5B, PDSS2, PDZD8, PELP1, PES1, PEX1, PEX11B, PGAM5, PGM2L1, PGP, PHACTR4, PHC2, PHF19, PHF6, PHIP, PHKG2, PHOSPHO2-KLHL23, PHPT1, PHTF2, PI4K2B, PIAS1, PIAS3, PIF1, PIGF, PIGM, PIGX, PIH1D1, PIK3CD, PIK3R3, PIM2, PIN4, PINLYP, PITRM1, PKMYT1, PKNOX2, PLA2G15, PLCB3, PLD2, PLEKHG3, PLEKHH2, PLGRKT, PLK1, PLK4, PLRG1, PMAIP1, PMM1, PNKP, PNRC2, POC1A, POLB, POLD3, POLE, POLE3, POLE4, POLG, POLN, POLQ, POLR1E, POLR2D, POLR2H, POLR2L, POLR3A, POLR3E, POLR3K, POMGNT2, POMK, POP5, POP7, PPDPF, PPID, PPIE, PPIH, PPM1G, PPP1CC, PPP1R13B, PPP1R8, PPP2R5D, PPP6R3, PRAF2, PRC1, PREP, PRIM1, PRIMPOL, PRKAR2B, PRKD2, PRKD3, PRPF19, PRPF4, PRPF6, PRPS2, PRPSAP1, PRR11, PRTG, PSIP1, PSMC3IP, PSMC5, PSRC1, PTBP1, PTGES3, PTMA, PTPRN, PTPRU, PTTG1, PUS3, PYGO2, QSOX2, RAB11B, RAB35, RAB3IP, RAB8B, RAD18, RAD51, RAD51AP1, RAD54B, RAD54L, RAD9A, RAE1, RALGAPB, RAN, RANGAP1, RANGRF, RAP2B, RBBP6, RBBP7, RBIS, RBL1, RBM10, RBM14, RBM15, RBM22, RBM26, RBM4, RBM48, RBM8A, RBMX, RBMX2, RBSN, RCC1, RCCD1, RDH5, RECQL4, REEP4, RETREG2, RFC1, RFC2, RFC3, RFC4, RFC5, RFWD3, RGS10, RGS17, RHBDD1, RHBDF1, RHNO1, RIF1, RMI1, RMI2, RNASEH2A, RNASEH2B, RNASEH2C, RNF114, RNF144A, RNF168, RNF20, RNF26, RNF34, RNF40, ROBO1, RPA1, RPA2, RPA3, RPAP1, RPF1, RPL22L1, RPL36, RPL39L, RPL7A, RPL8, RPP40, RPS2, RPS20, RPS5, RPS6KA1, RPSA, RPUSD1, RPUSD3, RRM1, RRM2, RRP1B, RRP36, RSAD1, RSKR, RSRC1, RTF1, RTL8A, RUMY4, RUSC1, RUVBL1, RUVBL2, S1PR3, SAAL1, SACK1D, SAE1, SAP130, SAP30L, SAPCD2, SARM1, SASS6, SBNO1, SCML2, SDR39U1, SEMA4C, SEPTIN1, SERTAD1, SESN2, SETD1A, SF3A1, SF3B2, SF3B3, SFMBT1, SFPQ, SGO1, SGO2, SH2B3, SH3BGRL3, SH3GL1, SHCBP1, SIGMAR1, SIN3A, SIVA1, SIX1, SKA1, SKA2, SKA3, SLC18B1, SLC20A1, SLC22A17, SLC25A17, SLC25A28, SLC25A29, SLC25A39, SLC25A44, SLC25A5, SLC26A6, SLC2A8, SLC30A3, SLC35E4, SLC38A3, SLC5A3, SLC7A6OS, SLF1, SLF2, SLX4IP, SMAD5, SMARCE1, SMC1A, SMC2, SMC3, SMC4, SMCHD1, SMG1, SMG9, SMIM29, SMIM3, SMIM40, SMS, SNAPC4, SNAPIN, SNED1, SNRNP200, SNRNP25, SNRNP48, SNRPA, SNRPB, SNRPC, SNRPD1, SNRPD2, SNRPE, SNTB2, SNX1, SOD1, SOX13, SP4, SPA17, SPAG16, SPAG5, SPAG7, SPATA33, SPC24, SPC25, SPDL1, SPECC1L, SPIN1, SPOP, SPSB4, SPTLC3, SRD5A3, SRM, SRPK1, SRRM2, SRRT, SRSF10, SSRP1, STAMBP, STARD9, STIL, STK35, STK4, STMN1, STMN3, STRADA, STX17, STX1A, STXBP1, SUFU, SUGP2, SUMO2, SUPT16H, SURF6, SUV39H1, SUZ12, SVIP, SYN1, SYNE2, SYNM, SZRD1, TAB1, TACC3, TAF1C, TAF2, TAF3, TAF4, TAF6, TAMM41, TAS2R4, TATDN2, TBCD, TCERG1, TCF19, TCF3, TCOF1, TCP1, TCTN3, TDP1, TECPR2, TEDC2, TEX30, TFAM, TFDP1, TFPI, TGOLN2, THAP3, THEM6, THNSL1, THOC2, THOC5, THOP1, THYN1, TIA1, TICRR, TIMELESS, TIMM21, TIPE1, TIPIN, TK1, TKFC, TLN2, TMBIM6, TMED8, TMEFF2, TMEM106C, TMEM107, TMEM131L, TMEM143, TMEM14B, TMEM177, TMEM179, TMEM18, TMEM203, TMEM234, TMEM237, TMEM258, TMEM35A, TMEM39B, TMEM41A, TMEM51, TMEM79, TMEM91, TMPO, TMSB15A, TMT1B, TNFRSF10B, TNIP2, TOMM22, TOMM34, TOP1MT, TOP2A, TOP3A, TOPBP1, TOR1AIP2, TOR1B, TOR3A, TPGS2, TPI1, TPR, TPRKB, TPX2, TRA2B, TRAF2, TRAIP, TRAP1, TRIM28, TRIM33, TRIM4, TRIM66, TRIM68, TRIM9, TRMT112, TRMT1L, TRMU, TRO, TROAP, TSLIG3B, TSPAN5, TSPAN6, TSPYL1, TSR2, TTC19, TTC21B, TTC31, TTF1, TTF2, TTI1, TTK, TTL, TTLL12, TTLL5, TUBB4B, TUBG1, TUBG2, TUBGCP5, TXNDC17, TYMS, UBA2, UBA6, UBAC1, UBB, UBE2C, UBE2I, UBE2L3, UBE2O, UBE2T, UBE2V2, UBE4A, UBL7, UBLCP1, UBR7, UBXN7, UCK1, UFD1, UHRF2, UNC119, UNC119B, UNC45A, UNG, UPF3B, UQCC2, UQCRH, USB1, USP1, USP11, USP22, USP28, USP31, USP37, USP49, VEGFA, VGF, VHL, VKORC1, VOPP1, VPS35, VPS45, VPS4A, VRK1, VRK3, WBP11, WDCP, WDHD1, WDR54, WDR6, WDR62, WDR73, WDR76, WDR82, WDR90, WFS1, WNK3, WRAP53, WWC3, XPC, XPO1, XPO5, XPO7, XRCC1, XRCC2, XRCC3, XRCC5, XRCC6, XTBD1, YEATS2, YEATS4, YLPM1, YPEL1, ZBTB11, ZBTB21, ZBTB44, ZC3H14, ZC3H6, ZC3H8, ZCCHC2, ZDHHC14, ZDHHC22, ZDHHC24, ZDHHC6, ZFP62, ZFP69B, ZFP90, ZGRF1, ZHX1-C8orf76, ZMAT2, ZMIZ2, ZMYM1, ZMYND19, ZNF141, ZNF175, ZNF184, ZNF207, ZNF22, ZNF292, ZNF300, ZNF318, ZNF326, ZNF346, ZNF354C, ZNF420, ZNF43, ZNF445, ZNF473, ZNF492, ZNF507, ZNF511, ZNF518A, ZNF519, ZNF560, ZNF638, ZNF675, ZNF678, ZNF692, ZNF695, ZNF71, ZNF718, ZNF730, ZNF74, ZNF775, ZNF92, ZSCAN2, ZSCAN23, ZWILCH, ZWINT
Column: jci-134-163648-s102.xlsx-Up_with_NAMPN-SYMBOL

Genes (1089): ABCC1, ABCC2, ABCC3, ABCC5, ABCD1, ABHD4, ABHD5, ABI1, ABI3BP, ABL2, ABLIM1, ABLIM3, ABR, ACAN, ACBD3, ACKR3, ACOT11, ACOT2, ACOX2, ACSL4, ACTA1, ACTN1, ACVR2A, ACVRL1, ADAM12, ADAMTS1, ADAMTS10, ADAMTS2, ADAMTS5, ADAMTSL5, ADD3, ADGRA2, ADGRE5, ADGRG6, ADPRHL1, ADRA1B, ADRA2A, ADRA2C, AGL, AGPAT2, AJUBA, AK1, AKAP6, AKR1C1, AKR1C3, ALDH1A1, ALDH1B1, ALDH1L2, ALDH3B1, ALG14, ALKBH7, ALPK2, AMDHD2, AMIGO2, AMOTL2, AMZ1, ANGPT1, ANGPTL1, ANGPTL2, ANK2, ANKRD1, ANKRD29, ANO10, ANTXR1, ANTXR2, ANXA1, ANXA4, AOPEP, AOX1, AP1M2, AP5Z1, APC2, APCDD1, APOL2, APOL6, APP, ARF4, ARHGAP1, ARHGAP23, ARHGAP26, ARHGAP31, ARHGEF10L, ARHGEF17, ARHGEF40, ARID3A, ARID4A, ARL4C, ARMC9, ARNT, ARX, ASB5, ATOSB, ATP10A, ATP10D, ATP1B1, ATP6V0E1, ATP6V1A, ATP6V1B2, ATP6V1C1, ATP6V1G2, ATP9A, ATXN1, AVIL, AVPI1, AZIN2, B4GALT1, BACH2, BAG2, BAZ2B, BBC3, BCAR1, BCAS1, BCAT1, BCL2L13, BCL2L2, BCL9L, BCOR, BDKRB1, BDKRB2, BEND7, BEST1, BHLHE40, BHMT2, BID, BLOC1S6, BLVRB, BMP1, BMPR1B, BMPR2, BPGM, BRI3, BRPF3, BTBD19, BTN3A1, BTN3A2, C14orf132, C15orf61, C19orf33, C1RL, C1S, C1orf122, C1orf198, C2, C5orf15, C6orf132, C8orf58, CABLES1, CACNA1C, CACNA1H, CACNA2D1, CACNG6, CALHM5, CAMK1D, CAMKMT, CAND2, CARD6, CARMIL1, CARNS1, CAV2, CAVIN3, CAVIN4, CC2D2A, CCDC106, CCDC122, CCDC186, CCDC191, CCDC3, CCDC71L, CCDC80, CCDC9B, CCN4, CCNG2, CCPG1, CCSER2, CCT6B, CD55, CDC37L1, CDC42EP1, CDC42EP3, CDH8, CDKL1, CDKN1A, CDKN2B, CDR2, CDV3, CEBPB, CEMIP, CFD, CGNL1, CHCHD10, CHD3, CHDH, CHN1, CHPF, CHRD, CHST3, CIB2, CITED2, CKAP4, CLIC3, CLTB, CMIP, CMKLR2, CMYA5, CNN2, COBLL1, COL11A1, COL12A1, COL13A1, COL14A1, COL16A1, COL1A1, COL1A2, COL3A1, COL5A1, COL5A2, COL8A2, COMMD7, COMP, COMT, COMTD1, COPZ2, COX6A2, COX7A1, COX7A2L, COXFA4, CPEB1, CPEB2, CPEB3, CPNE7, CPQ, CREB3L1, CREB5, CRIM1, CRISPLD2, CRPPA, CRYAB, CSDC2, CSTB, CTF1, CTH, CTHRC1, CTSA, CTSD, CTSL, CTSO, CUEDC1, CUL4B, CUTC, CYB561, CYB561A3, CYB5R3, CYB5R5, CYBA, CYBRD1, CYLD, CYSTM1, CYTH3, DAB2, DAB2IP, DACT1, DAD1, DAPK3, DCUN1D3, DDIT3, DDR1, DDX60L, DEAF1, DENND5B, DGKI, DHRS3, DIO2, DIRAS1, DIXDC1, DKK1, DLG1, DLG2, DLGAP4, DMD, DNAH10, DNAJB4, DNAJB9, DNASE2, DNPH1, DOK1, DOK3, DOK5, DORIP1, DRAM1, DSE, DSP, DSTN, DUSP1, DUSP10, DUSP13B, DUSP16, DUSP3, DUSP7, DUSP8, DYNC1I1, ECH1, EDN1, EEF1AKMT4, EFCAB14, EFEMP1, EFEMP2, EFHD1, EID3, ELF4, ELL2, ELMOD1, ELN, EMILIN1, EML2, EN1, ENAH, ENTPD7, EPAS1, EPDR1, EPRS1, EPSTI1, ETS2, ETV6, EVI2A, EXD3, EXPH5, EXTL1, EYA2, F3, F8, FABP3, FADS1, FADS2, FAIM, FAM133A, FAM13C, FAM171A1, FAM177A1, FAM20B, FAP, FAS, FAT4, FBLIM1, FBLN2, FBXO30, FCGRT, FCRLB, FERMT2, FERMT3, FES, FGF2, FHIP1A, FIBIN, FILIP1L, FJX1, FLCN, FLRT2, FLRT3, FLYWCH1, FNDC1, FNDC3B, FNIP2, FOLR1, FOSL2, FRAS1, FRMD6, FRS2, FRY, FST, FSTL1, FSTL3, FTL, FZD7, GAB2, GADD45B, GALC, GALNT5, GARRE1, GAS1, GASK1B, GATA2, GBE1, GBP1, GBP2, GCLM, GDF15, GDF6, GDNF, GID4, GLIPR1, GLIS2, GLS, GNAS, GNPDA1, GOLGA3, GPNMB, GPR176, GPRC5A, GPRC5B, GRAMD2B, GRB10, GREM1, GRK4, GSAP, GTF3C6, GXYLT2, HACD1, HAS1, HAS2, HBEGF, HCCS, HDAC5, HDAC9, HDIP1, HEATR5A, HECW2, HEG1, HEXIM1, HFE, HHAT, HHIPL1, HINT3, HIVEP1, HIVEP2, HIVEP3, HKDC1, HLX, HMGCS1, HMOX1, HNMT, HOXA10, HOXA11, HOXB2, HOXB5, HOXB6, HOXC11, HOXC4, HOXC8, HRH1, HRK, HSD11B1L, HSD17B6, HSD3B7, HSPB1, HSPB7, HSPB8, HTR2A, HYI, IDI1, IFI16, IFIT3, IFIT5, IGDCC4, IGFBP3, IGFBP4, IL13RA1, IL1R1, IL20RA, IL21R, IL32, IL4R, INHBA, INHBE, INPP4B, INSIG1, IRAK1, IRF2BP2, IRS1, ISCU, ITGA1, ITGA4, ITGAV, ITGB1BP2, ITGB2, ITGB5, ITGBL1, ITPK1, ITPR3, JDP2, JUN, JUND, KANK1, KANK4, KAZN, KBTBD11, KCNB1, KCNC4, KCNE4, KCNJ15, KCNK6, KCTD11, KCTD7, KDELR3, KDM5B, KDM6B, KIAA1217, KIAA1549, KIF13A, KIFC3, KLF11, KLF2, KLF3, KLF4, KLF5, KLF6, KLF7, KLHL21, KLHL29, KLHL30, KPRP, KREMEN2, KRT17, KRT80, KRTAP1-5, L3HYPDH, LACC1, LACTB, LACTB2, LAMA1, LAMC2, LANCL2, LARP6, LATS2, LAYN, LBX1, LDLRAD4, LEP, LGR4, LHFPL2, LIMCH1, LIMK2, LIMS2, LIPA, LITAF, LMCD1, LOX, LRP1, LRP10, LRP12, LRP8, LRRC2, LRRC32, LRRC39, LRRC4, LRRC41, LRRC75B, LRRC8D, LRRFIP2, LUM, LURAP1L, LY96, LYPD1, LYST, LZTS1, LZTS2, MAF, MAFF, MAFG, MAFK, MAGI1, MAP1A, MAP1LC3B, MAP1LC3B2, MARCHF4, MAST4, MB21D2, MBNL2, MBP, MCAM, MCC, MCF2L, MDFIC, MDM2, ME1, MEF2C, MEGF6, METRNL, MEX3A, MEX3B, MFAP3L, MFAP5, MFSD1, MGST2, MICALL1, MIXL1, MMAB, MMP11, MMP15, MMP19, MMP2, MN1, MNT, MOCOS, MORC2, MOSPD2, MPP3, MPST, MR1, MRGPRF, MRPL32, MSC, MSMO1, MSTN, MSX2, MTHFR, MVK, MXRA5, MXRA8, MYCL, MYF5, MYF6, MYH1, MYH13, MYH3, MYL11, MYL12A, MYL12B, MYL4, MYL9, MYO1D, MYOCD, MYOF, MYOM3, NABP1, NAGLU, NALCN, NANOS3, NAP1L1, NAT14, NAV3, NCR3LG1, NCS1, NDST1, NECAB3, NEXN, NF2, NFATC1, NFATC4, NFIX, NHLH2, NHSL3, NIBAN1, NID2, NINJ2, NIPAL3, NIPSNAP3A, NKIRAS1, NLRC5, NLRP1, NMB, NMNAT2, NNT, NOG, NOL4L, NOX4, NPAS2, NPC1, NPNT, NPR2, NQO1, NRG1, NRP2, NRXN2, NRXN3, NTN4, NTNG2, NUAK1, NUFIP2, NUPR1, OAF, OBSL1, OCIAD2, OGFRL1, OPTN, ORAI2, ORAI3, OSGIN1, OSGIN2, OST4, OSTC, P3H4, P4HA1, P4HA3, PACSIN1, PADI1, PALLD, PALM, PALM2AKAP2, PALMD, PALS1, PAPPA, PAPSS2, PAQR7, PARP12, PARP3, PARP9, PAWR, PCDH9, PCDHB14, PCDHB7, PCED1B, PCSK9, PDCD4, PDE2A, PDE4A, PDGFA, PDK2, PDLIM1, PDLIM2, PDPN, PDZRN3, PEA15, PEPD, PF4, PGAP4, PGM5, PHACTR2, PHETA2, PHF11, PHF23, PHKB, PHLDA2, PHLDB1, PHLDB2, PIEZO2, PIK3C2B, PIK3IP1, PIR, PITPNM3, PKIG, PLAU, PLD6, PLEKHA2, PLEKHF1, PLEKHG5, PLIN2, PLK2, PLPP3, PLPP4, PLXDC2, PLXND1, PMEPA1, PMP22, PNMA6A, PODN, PODNL1, PODXL, PORCN, POSTN, POU3F2, PPIC, PPM1K, PPP1R14A, PPP1R15A, PPP1R18, PPP1R3B, PPP1R3C, PPP2R2C, PRAG1, PRDX5, PRICKLE2, PRKAB2, PRKAG2, PRKG1, PROS1, PRPF40B, PRR5L, PRRG1, PRSS23, PRXL2C, PSTPIP2, PTGDS, PTGES, PTK2B, PTP4A3, PTPN21, PTPRB, PTPRF, PTPRM, PTX3, PWWP2B, PXDC1, PXYLP1, PYCR1, PYGO1, RAB11FIP5, RAB18, RAB1A, RAB29, RAB31, RAB3IL1, RAB7A, RAET1E, RAI14, RALA, RAMP1, RAPSN, RARG, RASSF3, RBM3, RBMS3, RCAN1, RCC1L, RECK, RGS3, RHBDD3, RHOA, RHOB, RHOBTB1, RHOD, RHOQ, RIMOC1, RIN2, RIPOR1, RIT1, RND3, RNF11, RPS19BP1, RPS27L, RRAD, RUFY3, RUNX1T1, RUSC2, RYR3, SAA1, SACK1G, SACK1H, SAMD10, SAMD9, SAMD9L, SATB1, SCMH1, SCN1B, SCN3A, SCP2, SCRN2, SEC14L1, SEC24D, SECTM1, SEL1L3, SEMA3B, SEMA3C, SERINC5, SERPINB6, SERPINH1, SERTAD2, SFRP4, SFXN4, SGCD, SH2D4A, SH3BP2, SH3BP4, SH3D19, SH3KBP1, SHANK2, SHC1, SHISA2, SHISA4, SHISA9, SHISAL1, SHROOM3, SIGIRR, SIGLEC15, SIPA1L1, SIRPA, SKIL, SLC16A7, SLC17A5, SLC17A9, SLC19A2, SLC1A5, SLC20A2, SLC22A15, SLC22A5, SLC25A23, SLC25A45, SLC26A11, SLC33A2, SLC35F5, SLC38A5, SLC38A7, SLC39A11, SLC39A13, SLC39A14, SLC39A4, SLC39A8, SLC3A2, SLC45A3, SLC46A3, SLC48A1, SLC4A4, SLC67A1, SLC6A9, SLC7A11, SLC7A5, SLC7A6, SLC9A7, SLC9A9, SLCO5A1, SLFN5, SMAD6, SMAD7, SMAD9, SMARCA2, SMCO4, SMIM43, SMPX, SNX17, SNX18, SNX21, SNX33, SNX8, SNX9, SORBS2, SORCS2, SOX4, SP100, SP110, SPECC1, SPHK1, SPOCK1, SQLE, SQOR, SQSTM1, SREBF1, SRSF8, SSC5D, SSPN, STAP2, STAT2, STAT6, STEAP3, STING1, STK32B, STRA6, STX3, STXBP5, SULF1, SULT1A1, SYDE2, SYNC, SYNE1, SYNGR1, SYNGR2, SYNPO2, TAF13, TAGLN, TAMALIN, TBC1D12, TBKBP1, TCTA, TDRD7, TEAD3, TENT5A, TGFB2, TGFB3, TGFBI, TGFBR1, TGM2, THBS1, THBS2, TIAM2, TICAM1, TIMP2, TINAGL1, TLE5, TLR6, TM4SF20, TMC6, TMED3, TMEM117, TMEM119, TMEM150A, TMEM185B, TMEM192, TMEM219, TMEM37, TMEM45A, TMEM47, TMEM54, TNFAIP1, TNFAIP2, TNFAIP3, TNFRSF21, TNFRSF25, TNFSF15, TNFSF9, TNNT1, TNS1, TOB1, TOB2, TOR4A, TP53I11, TP53I3, TPD52L1, TPM1, TPST2, TRAF3, TRAF3IP2, TRAK2, TRAM1, TRANK1, TRIB3, TRIM16, TRIM22, TRIM39, TRIM54, TRIP6, TRPV2, TSKU, TSPAN10, TSPAN4, TSPO, TSR3, TTC28, TTC9, TTLL7, TUBA8, TUFT1, TXNDC11, TXNRD1, TXNRD2, TYRO3, UAP1L1, UBA7, UBASH3B, UBE2E1, UBL3, UBL4A, UCHL1, UCK2, UFC1, UGP2, UNC93B1, UPRT, VAMP8, VASN, VAT1, VCAN, VDR, VEGFB, VGLL2, VGLL3, VGLL4, VPS37B, VPS37C, VSIR, VSTM2L, VSTM4, WARS1, WDR81, WFDC3, WNT5A, WNT5B, WSB2, WTIP, WWC1, XBP1, XIRP1, XPOT, YIF1A, YPEL2, YPEL5, YRDC, ZBED3, ZBTB4, ZBTB47, ZBTB7A, ZBTB7B, ZC3H7B, ZDHHC2, ZEB2, ZFAND5, ZFP36L1, ZFP69, ZHX2, ZNF106, ZNF219, ZNF365, ZNF385A, ZNF469, ZNF503, ZNF521, ZNF558, ZNF578, ZNF827, ZNF836, ZNFX1, ZSCAN31
Column: jci-134-163648-s102.xlsx-Down_with_NAM-ENSEMBL

Genes (1086): ABCC1, ABCC2, ABCC3, ABCC5, ABCD1, ABHD4, ABHD5, ABI1, ABI3BP, ABL2, ABLIM1, ABLIM3, ABR, ACAN, ACBD3, ACKR3, ACOT11, ACOT2, ACOX2, ACSL4, ACTA1, ACTN1, ACVR2A, ACVRL1, ADAM12, ADAMTS1, ADAMTS10, ADAMTS2, ADAMTS5, ADAMTSL5, ADD3, ADGRA2, ADGRE5, ADGRG6, ADPRHL1, ADRA1B, ADRA2A, ADRA2C, AGL, AGPAT2, AJUBA, AK1, AKAP6, AKR1C1, AKR1C3, ALDH1A1, ALDH1B1, ALDH1L2, ALDH3B1, ALG14, ALKBH7, ALPK2, AMDHD2, AMIGO2, AMOTL2, AMZ1, ANGPT1, ANGPTL1, ANGPTL2, ANK2, ANKRD1, ANKRD29, ANO10, ANTXR1, ANTXR2, ANXA1, ANXA4, AOPEP, AOX1, AP1M2, AP5Z1, APC2, APCDD1, APOL2, APOL6, APP, ARF4, ARHGAP1, ARHGAP23, ARHGAP26, ARHGAP31, ARHGEF10L, ARHGEF17, ARHGEF40, ARID3A, ARID4A, ARL4C, ARMC9, ARNT, ARX, ASB5, ATOSB, ATP10A, ATP10D, ATP1B1, ATP6V0E1, ATP6V1A, ATP6V1B2, ATP6V1C1, ATP6V1G2, ATP9A, ATXN1, AVIL, AVPI1, AZIN2, B4GALT1, BACH2, BAG2, BAZ2B, BBC3, BCAR1, BCAS1, BCAT1, BCL2L13, BCL2L2, BCL9L, BCOR, BDKRB1, BDKRB2, BEND7, BEST1, BHLHE40, BHMT2, BID, BLOC1S6, BLVRB, BMP1, BMPR1B, BMPR2, BPGM, BRI3, BRPF3, BTBD19, BTN3A1, BTN3A2, C14orf132, C15orf61, C19orf33, C1RL, C1S, C1orf122, C1orf198, C2, C5orf15, C6orf132, C8orf58, CABLES1, CACNA1C, CACNA1H, CACNA2D1, CACNG6, CALHM5, CAMK1D, CAMKMT, CAND2, CARD6, CARMIL1, CARNS1, CAV2, CAVIN3, CAVIN4, CC2D2A, CCDC106, CCDC122, CCDC186, CCDC191, CCDC3, CCDC71L, CCDC80, CCDC9B, CCN4, CCNG2, CCPG1, CCSER2, CCT6B, CD55, CDC37L1, CDC42EP1, CDC42EP3, CDH8, CDKL1, CDKN1A, CDKN2B, CDR2, CDV3, CEBPB, CEMIP, CFD, CGNL1, CHCHD10, CHD3, CHDH, CHN1, CHPF, CHRD, CHST3, CIB2, CITED2, CKAP4, CLIC3, CLTB, CMIP, CMKLR2, CMYA5, CNN2, COBLL1, COL11A1, COL12A1, COL13A1, COL14A1, COL16A1, COL1A1, COL1A2, COL3A1, COL5A1, COL5A2, COL8A2, COMMD7, COMP, COMT, COMTD1, COPZ2, COX6A2, COX7A1, COX7A2L, COXFA4, CPEB1, CPEB2, CPEB3, CPNE7, CPQ, CREB3L1, CREB5, CRIM1, CRISPLD2, CRPPA, CRYAB, CSDC2, CSTB, CTF1, CTH, CTHRC1, CTSA, CTSD, CTSL, CTSO, CUEDC1, CUL4B, CUTC, CYB561, CYB561A3, CYB5R3, CYB5R5, CYBA, CYBRD1, CYLD, CYSTM1, CYTH3, DAB2, DAB2IP, DACT1, DAD1, DAPK3, DCUN1D3, DDIT3, DDR1, DDX60L, DEAF1, DENND5B, DGKI, DHRS3, DIO2, DIRAS1, DIXDC1, DKK1, DLG1, DLG2, DLGAP4, DMD, DNAH10, DNAJB4, DNAJB9, DNASE2, DNPH1, DOK1, DOK3, DOK5, DORIP1, DRAM1, DSE, DSP, DSTN, DUSP1, DUSP10, DUSP16, DUSP3, DUSP7, DUSP8, DYNC1I1, ECH1, EDN1, EEF1AKMT4, EFCAB14, EFEMP1, EFEMP2, EFHD1, EID3, ELF4, ELL2, ELMOD1, ELN, EMILIN1, EML2, EN1, ENAH, ENTPD7, EPAS1, EPDR1, EPRS1, EPSTI1, ETS2, ETV6, EVI2A, EXD3, EXPH5, EXTL1, EYA2, F3, F8, FABP3, FADS1, FADS2, FAIM, FAM133A, FAM13C, FAM171A1, FAM20B, FAP, FAS, FAT4, FBLIM1, FBLN2, FBXO30, FCGRT, FCRLB, FERMT2, FERMT3, FES, FGF2, FHIP1A, FIBIN, FILIP1L, FJX1, FLCN, FLRT2, FLRT3, FLYWCH1, FNDC1, FNDC3B, FNIP2, FOLR1, FOSL2, FRAS1, FRMD6, FRS2, FRY, FST, FSTL1, FSTL3, FTL, FZD7, GAB2, GADD45B, GALC, GALNT5, GARRE1, GAS1, GASK1B, GATA2, GBE1, GBP1, GBP2, GCLM, GDF15, GDF6, GDNF, GID4, GLIPR1, GLIS2, GLS, GNAS, GNPDA1, GOLGA3, GPNMB, GPR176, GPRC5A, GPRC5B, GRAMD2B, GRB10, GREM1, GRK4, GSAP, GTF3C6, GXYLT2, HACD1, HAS1, HAS2, HBEGF, HCCS, HDAC5, HDAC9, HDIP1, HEATR5A, HECW2, HEG1, HEXIM1, HFE, HHAT, HHIPL1, HINT3, HIVEP1, HIVEP2, HIVEP3, HKDC1, HLX, HMGCS1, HMOX1, HNMT, HOXA10, HOXA11, HOXB2, HOXB5, HOXB6, HOXC11, HOXC4, HOXC8, HRH1, HRK, HSD11B1L, HSD17B6, HSD3B7, HSPB1, HSPB7, HSPB8, HTR2A, HYI, IDI1, IFI16, IFIT3, IFIT5, IGDCC4, IGFBP3, IGFBP4, IL13RA1, IL1R1, IL20RA, IL21R, IL32, IL4R, INHBA, INHBE, INPP4B, INSIG1, IRAK1, IRF2BP2, IRS1, ISCU, ITGA1, ITGA4, ITGAV, ITGB1BP2, ITGB2, ITGB5, ITGBL1, ITPK1, ITPR3, JDP2, JUN, JUND, KANK1, KANK4, KAZN, KBTBD11, KCNB1, KCNC4, KCNE4, KCNJ15, KCNK6, KCTD11, KCTD7, KDELR3, KDM5B, KDM6B, KIAA1217, KIAA1549, KIF13A, KIFC3, KLF11, KLF2, KLF3, KLF4, KLF5, KLF6, KLF7, KLHL21, KLHL29, KLHL30, KPRP, KREMEN2, KRT17, KRT80, KRTAP1-5, L3HYPDH, LACC1, LACTB, LACTB2, LAMA1, LAMC2, LANCL2, LARP6, LATS2, LAYN, LBX1, LDLRAD4, LEP, LGR4, LHFPL2, LIMCH1, LIMK2, LIMS2, LIPA, LITAF, LMCD1, LOC107987457, LOX, LRP1, LRP10, LRP12, LRP8, LRRC2, LRRC32, LRRC39, LRRC4, LRRC41, LRRC75B, LRRC8D, LRRFIP2, LUM, LURAP1L, LY96, LYPD1, LYST, LZTS1, LZTS2, MAF, MAFF, MAFG, MAFK, MAGI1, MAP1A, MAP1LC3B, MAP1LC3B2, MARCHF4, MAST4, MB21D2, MBNL2, MBP, MCAM, MCC, MCF2L, MDFIC, MDM2, ME1, MEF2C, MEGF6, METRNL, MEX3A, MEX3B, MFAP5, MFSD1, MGST2, MICALL1, MIXL1, MMAB, MMP11, MMP15, MMP19, MMP2, MN1, MNT, MOCOS, MORC2, MOSPD2, MPP3, MPST, MR1, MRGPRF, MRPL32, MSC, MSMO1, MSTN, MSX2, MTHFR, MVK, MXRA5, MXRA8, MYCL, MYF5, MYF6, MYH1, MYH13, MYH3, MYL11, MYL12A, MYL12B, MYL4, MYL9, MYO1D, MYOCD, MYOF, MYOM3, NABP1, NAGLU, NALCN, NANOS3, NAP1L1, NAT14, NAV3, NCR3LG1, NCS1, NDST1, NECAB3, NEXN, NF2, NFATC1, NFATC4, NFIX, NHLH2, NHSL3, NIBAN1, NID2, NINJ2, NIPAL3, NIPSNAP3A, NKIRAS1, NLRC5, NLRP1, NMB, NMNAT2, NNT, NOG, NOL4L, NOX4, NPAS2, NPC1, NPNT, NPR2, NQO1, NRG1, NRP2, NRXN2, NRXN3, NTN4, NTNG2, NUAK1, NUFIP2, NUPR1, OAF, OBSL1, OCIAD2, OGFRL1, OPTN, ORAI2, ORAI3, OSGIN1, OSGIN2, OST4, OSTC, P3H4, P4HA1, P4HA3, PACSIN1, PADI1, PALLD, PALM, PALM2AKAP2, PALMD, PALS1, PAPPA, PAPSS2, PAQR7, PARP12, PARP3, PARP9, PAWR, PCDH9, PCDHB14, PCDHB7, PCED1B, PCSK9, PDCD4, PDE2A, PDE4A, PDGFA, PDK2, PDLIM1, PDLIM2, PDPN, PDZRN3, PEA15, PEPD, PF4, PGAP4, PGM5, PHACTR2, PHETA2, PHF11, PHF23, PHKB, PHLDA2, PHLDB1, PHLDB2, PIEZO2, PIK3C2B, PIK3IP1, PIR, PITPNM3, PKIG, PLAU, PLD6, PLEKHA2, PLEKHF1, PLEKHG5, PLIN2, PLK2, PLPP3, PLPP4, PLXDC2, PLXND1, PMEPA1, PMP22, PNMA6A, PODN, PODNL1, PODXL, PORCN, POSTN, POU3F2, PPIC, PPM1K, PPP1R14A, PPP1R15A, PPP1R3B, PPP1R3C, PPP2R2C, PRAG1, PRDX5, PRICKLE2, PRKAB2, PRKAG2, PRKG1, PROS1, PRPF40B, PRR5L, PRRG1, PRSS23, PRXL2C, PSTPIP2, PTGDS, PTGES, PTK2B, PTP4A3, PTPN21, PTPRB, PTPRF, PTPRM, PTX3, PWWP2B, PXDC1, PXYLP1, PYCR1, PYGO1, RAB11FIP5, RAB18, RAB1A, RAB29, RAB31, RAB3IL1, RAB7A, RAET1E, RAI14, RALA, RAMP1, RAPSN, RARG, RASSF3, RBM3, RBMS3, RCAN1, RCC1L, RECK, RGS3, RHBDD3, RHOA, RHOB, RHOBTB1, RHOD, RHOQ, RIMOC1, RIN2, RIPOR1, RIT1, RND3, RNF11, RPS19BP1, RPS27L, RRAD, RUFY3, RUNX1T1, RUSC2, RYR3, SAA1, SACK1G, SACK1H, SAMD10, SAMD9, SAMD9L, SATB1, SCMH1, SCN1B, SCN3A, SCP2, SCRN2, SEC14L1, SEC24D, SECTM1, SEL1L3, SEMA3B, SEMA3C, SERINC5, SERPINB6, SERPINH1, SERTAD2, SFRP4, SFXN4, SGCD, SH2D4A, SH3BP2, SH3BP4, SH3D19, SH3KBP1, SHANK2, SHC1, SHISA2, SHISA4, SHISA9, SHISAL1, SHROOM3, SIGIRR, SIGLEC15, SIPA1L1, SIRPA, SKIL, SLC16A7, SLC17A5, SLC17A9, SLC19A2, SLC1A5, SLC20A2, SLC22A15, SLC22A5, SLC25A23, SLC25A45, SLC26A11, SLC33A2, SLC35F5, SLC38A5, SLC38A7, SLC39A11, SLC39A13, SLC39A14, SLC39A4, SLC39A8, SLC3A2, SLC45A3, SLC46A3, SLC48A1, SLC4A4, SLC67A1, SLC6A9, SLC7A11, SLC7A5, SLC7A6, SLC9A7, SLC9A9, SLCO5A1, SLFN5, SMAD6, SMAD7, SMAD9, SMARCA2, SMCO4, SMIM43, SMPX, SNX17, SNX18, SNX21, SNX33, SNX8, SNX9, SORBS2, SORCS2, SOX4, SP100, SP110, SPECC1, SPHK1, SPOCK1, SQLE, SQOR, SQSTM1, SREBF1, SRSF8, SSC5D, SSPN, STAP2, STAT2, STAT6, STEAP3, STING1, STK32B, STRA6, STX3, STXBP5, SULF1, SULT1A1, SYDE2, SYNC, SYNE1, SYNGR1, SYNGR2, SYNPO2, TAF13, TAGLN, TAMALIN, TBC1D12, TBKBP1, TCTA, TDRD7, TEAD3, TENT5A, TGFB2, TGFB3, TGFBI, TGFBR1, TGM2, THBS1, THBS2, TIAM2, TICAM1, TIMP2, TINAGL1, TLE5, TLR6, TM4SF20, TMC6, TMED3, TMEM117, TMEM119, TMEM150A, TMEM185B, TMEM192, TMEM219, TMEM37, TMEM45A, TMEM47, TMEM54, TNFAIP1, TNFAIP2, TNFAIP3, TNFRSF21, TNFRSF25, TNFSF15, TNFSF9, TNNT1, TNS1, TOB1, TOB2, TOR4A, TP53I11, TP53I3, TPD52L1, TPM1, TPST2, TRAF3, TRAF3IP2, TRAK2, TRAM1, TRANK1, TRIB3, TRIM16, TRIM22, TRIM39, TRIM54, TRIP6, TRPV2, TSKU, TSPAN10, TSPAN4, TSPO, TSR3, TTC28, TTC9, TTLL7, TUBA8, TUFT1, TXNDC11, TXNRD1, TXNRD2, TYRO3, UAP1L1, UBA7, UBASH3B, UBE2E1, UBL3, UBL4A, UCHL1, UCK2, UFC1, UGP2, UNC93B1, UPRT, VAMP8, VASN, VAT1, VCAN, VDR, VEGFB, VGLL2, VGLL3, VGLL4, VPS37B, VPS37C, VSIR, VSTM2L, VSTM4, WARS1, WDR81, WFDC3, WNT5A, WNT5B, WSB2, WTIP, WWC1, XBP1, XIRP1, XPOT, YIF1A, YPEL2, YPEL5, YRDC, ZBED3, ZBTB4, ZBTB47, ZBTB7A, ZBTB7B, ZC3H7B, ZDHHC2, ZEB2, ZFAND5, ZFP36L1, ZFP69, ZHX2, ZNF106, ZNF219, ZNF365, ZNF385A, ZNF469, ZNF503, ZNF521, ZNF558, ZNF578, ZNF827, ZNF836, ZNFX1, ZSCAN31
Column: jci-134-163648-s102.xlsx-Down_with_NAM-SYMBOL

Paper: PMC11645154 (part 2 of 4)
